Source: Rummagene, which extracts columns of genes from supplementary tables. Genes are given as human symbols even where the study used another organism, and not in the table's order.

Genes (14): IL4 SLAMF1 TLR2 IFNA1 RIGI TRIM5 IL6 CD46 TLR4 TLR7 IL2RB MAVS TLR5 IL12B
Column: v1.xml-Table_2-Gene_Symbol

Paper: PMC4679650
